Paper: PMC7941229 (part 2 of 2)
Gene lists read by software from the paper's tables and supplementary files (Rummagene). Names were converted to human gene symbols, whatever the organism studied; row order is not kept.

Column: CPR-54-e12979-s014.xlsx-S4_IMMUNE-SUBTYPE-CLASSIFIER-Unnamed_6
Caption: a total volume of 10 μL. Primer sequences are listed in Supporting Information Table **S1**  Tables S1–S9  Click here for additional data file
Genes (1947): AAAS AADAT ABAT ABCC1 ABCC5 ABHD8 ABI2 ABI3BP ABITRAM ABTB2 ACAD10 ACBD7 ACOX2 ACP1 ACRBP ACSS1 ACVR1B ADAM11 ADAM33 ADAMTS13 ADAMTS17 ADAMTS3 ADAMTS9 ADCY8 ADCYAP1R1 ADD2 ADGRA3 ADGRG2 ADGRL3 ADHFE1 ADNP ADRA2B AEBP2 AFDN AGBL2 AGBL5 AGO3 AGPAT4 AGR3 AIF1L AJUBA AK7 AK9 AKAP14 AKAP3 AKAP8 AKAP8L AKIRIN1 ALDH1A1 ALDH1A2 ALDH3A1 ALMS1 ALPL ALS2 ALX1 ALX3 AMER1 AMHR2 AMOT AMT ANK2 ANK3 ANKLE1 ANKMY1 ANKMY2 ANKRD11 ANKRD13B ANKRD26 ANKRD35 ANKRD42 ANKRD45 ANKRD53 ANKS1A ANKZF1 ANO1 ANO2 ANO7 ANO8 AP1G2 AP3B2 AP3M2 APH1B APPL2 AR ARAP3 ARHGAP39 ARHGAP44 ARHGEF19 ARHGEF25 ARHGEF33 ARHGEF4 ARHGEF40 ARID1A ARID2 ARID3C ARL10 ARL13B ARL4A ARL6 ARMC2 ARMC3 ARMCX1 ARNT2 ARVCF AS3MT ASIC1 ASPNAT ASPRV1 ASTL ASTN1 ATF7IP ATN1 ATOH8 ATP1A2 ATP1B2 ATP2A1 ATP6V1E2 ATP7B ATP8B2 ATRN ATXN2 ATXN7L1 ATXN7L2 ATXN7L3B AXIN2 B3GALNT2 B4GALNT3 B4GALNT4 B9D1 BAIAP3 BAMBI BAZ2B BBOF1 BBS1 BBS10 BBS2 BBS5 BBX BCKDHB BCL2 BCL7A BCL9 BCORL1 BEND3 BEND5 BEND7 BEX1 BEX5 BICD1 BMF BMI1 BMP6 BMP7 BMPR1B BOC BRD4 BRINP2 BRSK1 BSN BTBD3 BTBD9 C1QL4 CA11 CA14 CA3 CA8 CAB39L CABLES1 CABLES2 CACHD1 CACNA2D2 CACNB3 CACNG6 CAD CADM1 CADM4 CAMK1D CAMK1G CAMK2B CAMSAP3 CAND1 CAP2 CAPN10 CAPN6 CAPN9 CAPRIN2 CAPSL CASKIN1 CASQ1 CAVIN4 CBFA2T2 CBX2 CBX5 CBX8 CC2D2A CCAR2 CCDC102A CCDC138 CCDC14 CCDC146 CCDC152 CCDC154 CCDC157 CCDC17 CCDC170 CCDC191 CCDC30 CCDC33 CCDC34 CCDC40 CCDC66 CCDC74A CCDC77 CCDC78 CCDC8 CCDC88C CCDC89 CCKBR CCNB1IP1 CCND1 CCND2 CCNJ CCNJL CCNO CCNT1 CCNT2 CD164L2 CD200 CD22 CDAN1 CDC14A CDC20B CDC25A CDC7 CDCA7L CDH2 CDH22 CDH23 CDH24 CDH3 CDHR4 CDK10 CDK4 CDK6 CDKN1C CDO1 CDON CDS1 CECR2 CELSR3 CENPF CENPO CENPV CEP126 CEP162 CEP164 CEP19 CEP250 CEP290 CEP41 CEP43 CEP68 CEP83 CEP97 CERS4 CERT1 CFAP100 CFAP144 CFAP184 CFAP210 CFAP251 CFAP263 CFAP36 CFAP43 CFAP44 CFAP45 CFAP52 CFAP53 CFAP57 CFAP70 CFAP73 CFAP91 CGREF1 CHD4 CHD6 CHD7 CHD8 CHDH CHERP CHML CHRM3 CHST10 CHTF18 CIC CIMAP3 CIMIP2B CIPC CKB CLASP2 CLCN4 CLDN15 CLDN19 CLDN6 CLDN9 CLHC1 CLIP3 CLSTN3 CLVS1 CLXN CMBL CNIH2 CNKSR3 CNNM3 CNTFR CNTN3 COG2 COL2A1 COL4A5 COL4A6 COL9A2 COL9A3 COLEC11 COLQ COPG2 COPS8 COQ8B CORO2B COX20 CPLX2 CPNE1 CPSF3 CPSF6 CPT1C CPXM1 CR2 CRACD CREB3L4 CREB5 CREBBP CRIP3 CRISPLD1 CRMP1 CRNKL1 CROCC CRTAC1 CRTC1 CRY1 CRYGB CRYGC CSNK2A1 CSPG5 CSPP1 CSRNP2 CSRNP3 CSRP2 CTF1 CTNNA2 CTPS2 CTXN1 CUL7 CUL9 CXXC4 CYP11A1 CYP17A1 CYP26B1 CYP2W1 CYTL1 CYYR1 DACH1 DACT2 DAW1 DBN1 DBNDD1 DCAF12L1 DCAF15 DCAF16 DCAF17 DCAF8 DCDC2B DCLRE1A DCP1B DCUN1D2 DDHD2 DDX1 DDX25 DDX51 DENND5B DEUP1 DGKD DGKG DHX34 DHX35 DHX57 DIDO1 DIRAS3 DIS3L2 DIXDC1 DLEC1 DLGAP3 DLL1 DLX3 DLX4 DMTN DNAAF1 DNAAF11 DNAAF2 DNAAF3 DNAAF4 DNAH1 DNAH2 DNAI1 DNAI3 DNAI4 DNAI7 DNAJC18 DNAJC22 DNAJC27 DNALI1 DNASE1 DNHD1 DNMBP DNMT3A DOCK5 DOP1A DPF1 DPP6 DPY19L1 DPY19L3 DPYSL5 DRC1 DRC11 DRC12 DRC2 DRC3 DRC4 DRC7 DRC8 DRC9 DRD4 DSCAML1 DSTYK DTNA DTX1 DTX3 DUOX1 DUOXA1 DUSP15 DUSP16 DUSP19 DUSP9 DYDC2 DYNC2H1 DYNC2I1 DYNC2LI1 DYNLRB2 DYRK1B DZANK1 DZIP1 DZIP1L DZIP3 E2F7 EBF4 ECEL1 EDN3 EFCAB10 EFCAB12 EFCAB7 EFCC1 EFHB EFHC1 EFHC2 EFHD1 EFNA3 EFNA4 EFNB3 EFS EGFLAM EIF2AK4 EIF3F EIF4B ELAPOR1 ELAPOR2 ELOVL2 ELOVL4 ELP1 EMID1 EMILIN3 EML1 EMX2 ENAH ENKUR ENO3 ENPP3 ENPP5 EP400 EPC1 EPC2 EPHB4 EPHX2 EPM2A EPOR ERC1 ERF ERLIN2 ERVMER34-1 ESM1 ESPNL ESRRG ETNK2 EXTL2 EXTL3 EYA4 FAM110B FAM110C FAM117B FAM120B FAM124A FAM161A FAM167A FAM168B FAM169A FAM171A1 FAM171A2 FAM181A FAM184B FAM216B FAM217B FAM221A FAM227A FAM227B FAM234B FAM47E FAM81A FAM81B FANK1 FARP1 FAXC FBL FBN2 FBN3 FBRSL1 FBXL12 FBXL13 FBXL14 FBXL2 FBXO11 FBXO17 FBXO2 FBXO21 FBXO36 FBXO41 FBXW8 FERMT1 FGD1 FGF11 FGF12 FGF13 FGF17 FGF19 FGF3 FGF9 FGFR1 FGFR2 FGFRL1 FHAD1 FHL1 FIGN FILIP1 FKBP1B FKBP4 FLRT3 FLVCR1 FMOD FNBP1L FNDC5 FOXA2 FOXH1 FOXJ1 FOXJ3 FOXL2 FOXN4 FOXO4 FOXO6 FOXP4 FRAS1 FRMD4A FSD1 FSTL4 FTCD FUS FUT8 FUZ FXYD6 FXYD7 FYN FZD10 FZD2 FZD3 GAL3ST3 GALNT13 GALNT16 GALNT17 GALNT8 GAREM2 GASK1A GATA4 GATA5 GATM GCFC2 GCK GDAP1 GDF1 GDF10 GDF11 GDPD2 GEN1 GET4 GFRA3 GGT7 GIGYF1 GINS1 GIPC2 GJA4 GJA8 GJB7 GJC2 GLB1L GLB1L2 GLCCI1 GLCE GLI1 GLI2 GLIS1 GLIS3 GLS2 GNAI1 GNAO1 GNB3 GNG4 GNPAT GPAM GPATCH2 GPC2 GPC3 GPC4 GPCPD1 GPM6A GPM6B GPR135 GPR137C GPR156 GPR158 GPR161 GPR162 GPR173 GPR19 GPR20 GPR37L1 GPRASP2 GPRASP3 GPRC5B GPRIN2 GPSM1 GPT2 GPX7 GRAMD1B GRAMD1C GRB14 GREB1 GRIK5 GRIN2A GRM4 GSPT2 GSTA4 GSTM2 GSTM3 GTPBP3 GULP1 GXYLT1 HACD3 HACE1 HAS3 HAUS5 HCAR1 HDAC2 HDAC4 HDAC6 HEATR1 HEMK2 HES6 HEY2 HGFAC HHAT HIF3A HIP1R HIPK2 HLTF HMBOX1 HMGA2 HMGN5 HNRNPA1 HNRNPH3 HNRNPU HOMER2 HOOK2 HOXA7 HOXC4 HOXC5 HPD HPN HRK HS3ST6 HS6ST2 HSD11B1L HSDL1 HYDIN ICA1L ID4 IFNLR1 IFT122 IFT140 IFT22 IFT38 IFT46 IFT52 IFT54 IFT56 IFT57 IFT70A IFT81 IFT88 IGDCC3 IGF1R IGF2BP1 IGF2BP2 IGF2BP3 IGFALS IGFBPL1 IGLON5 IGSF1 IGSF11 IGSF3 IGSF9 IGSF9B IKZF4 IL11RA IL13RA2 IL17RB IL17RD ILF3 IMPDH2 IMPG2 INA ING4 INKA2 INTU IP6K2 IPO5 IPO9 IQCC IQCE IQCK IQCN IQGAP2 IQSEC3 IRAK1BP1 IRF2BP1 IRGQ IRS1 ISM2 ISYNA1 ITFG2 ITGA6 ITGA7 ITM2C ITPRIPL1 JARID2 JCAD JMJD7-PLA2G4B JPH4 KALRN KANSL1L KANSL3 KAT6B KATNIP KAZALD1 KBTBD6 KBTBD7 KCNAB3 KCNC3 KCND3 KCNG1 KCNH3 KCNIP1 KCNIP3 KCNIP4 KCNJ11 KCNJ12 KCNK3 KCNMB2 KCNN3 KCNQ4 KCNRG KCTD15 KDM1A KDM2B KDM4A KDM4D KDM5B KDM6B KHDC4 KIAA0753 KIAA1549 KIAA1958 KIDINS220 KIF17 KIF1A KIF24 KIF3A KIF3C KIF5A KIF5C KIF7 KIF9 KIRREL2 KLC4 KLF12 KLF15 KLF8 KLHDC3 KLHDC8A KLHL12 KLHL14 KLHL15 KLHL23 KLHL25 KLHL29 KLHL32 KLHL7 KMT5B KMT5C KPNA5 KREMEN2 KRI1 KSR1 L3MBTL1 LAMA1 LAMA2 LAMA5 LAMC3 LAMP5 LANCL1 LANCL2 LARGE2 LCA5 LCA5L LCN12 LCOR LDB1 LDHB LEF1 LEFTY2 LETMD1 LGALS8 LGALSL LGR5 LGR6 LGSN LHX1 LIG3 LIMS2 LINGO1 LLGL1 LMTK1 LNP1 LONRF2 LOXL3 LPAR2 LRATD1 LRFN1 LRGUK LRIG1 LRIG3 LRP4 LRP6 LRRC10B LRRC23 LRRC27 LRRC34 LRRC43 LRRC46 LRRC49 LRRC56 LRRC61 LRRC73 LRRC75A LRRIQ1 LRRN1 LRRTM1 LRTOMT LSM14B LTA4H LTBP4 LUC7L LY6H LYPD6 LYRM4 LYRM7 LZTFL1 MACROH2A2 MAG MAGED2 MAGEL2 MAGI1 MAGI2 MAK MAML3 MAMLD1 MAMSTR MANEAL MANSC1 MAOA MAOB MAP10 MAP1B MAP2 MAP2K6 MAP3K12 MAP3K21 MAP4K3 MAP7D2 MAPK10 MAPK15 MAPK8 MAPK8IP1 MAPK8IP3 MAPRE3 MARCKSL1 MASP2 MAST1 MATCAP1 MATCAP2 MAU2 MB21D2 MBTD1 MC4R MCIDAS MCM8 MDFI MDH1B MDM2 MDM4 MDN1 MECOM MED28 MEIS1 MEST METAP1D METTL16 METTL21A METTL24 METTL3 MEX3A MEX3B MGARP MGAT5B MLF1 MLLT11 MLLT3 MLXIPL MMP24 MNS1 MOK MORN2 MORN4 MORN5 MPDZ MPP2 MPP3 MPZ MRAP2 MROH2A MROH7 MRTFB MS4A15 MS4A8 MSANTD2 MSH2 MSH6 MSI1 MSI2 MSX1 MTA1 MTARC1 MTERF4 MTR MVB12B MXI1 MYCN MYEF2 MYL6B MYO3B MYOZ1 MYT1 MZF1 NAA16 NAA40 NAB2 NACAD NACC1 NALF2 NANOS1 NAP1L1 NAP1L3 NAPB NBAS NCAM1 NCAPD2 NCDN NCOA5 NDRG2 NDRG4 NEBL NECAB1 NECTIN1 NEDD4L NEFH NEK11 NEK5 NELFCD NELL2 NEMP1 NEU4 NEURL1 NFATC3 NFIX NFRKB NFYA NGEF NGRN NHLRC1 NHLRC4 NHS NINL NISCH NKAIN1 NKAIN4 NKTR NKX6-1 NLGN3 NLRP1 NME5 NME7 NOG NOP56 NOS1AP NOTCH3 NOVA1 NPAS3 NPHP1 NPR2 NPW NR0B1 NR2F2 NR2F6 NR5A1 NRARP NRCAM NREP NRGN NRIP1 NRIP2 NRTN NRXN2 NRXN3 NSG1 NSUN7 NT5DC2 NTF3 NTN3 NUCKS1 NUCLEOLIN NUDT10 NUDT11 NUDT4 NUP107 NUP133 NUP62CL NWD1 NYAP1 OBSCN OBSL1 ODAD1 ODAD2 ODAD3 ODC1 OLFM2 OPN3 OSBP2 OSCP1 OTUD3 PABPC1L PABPC4L PABPN1 PACC1 PACRG PACRGL PACSIN1 PAIP2B PALD1 PALM3 PAM PAN2 PANK1 PAPOLG PAQR4 PAQR5 PAQR8 PARD6G PARP1 PARP11 PASK PATZ1 PAX2 PBRM1 PBX1 PBX4 PCDHA3 PCDHB10 PCDHB11 PCDHB12 PCDHB14 PCDHB2 PCDHB3 PCDHB4 PCDHB5 PCDHB6 PCDHB7 PCDHB8 PCDHGA1 PCDHGB1 PCED1A PCGF2 PCIF1 PCM1 PCMTD2 PCNX2 PCNX4 PCP4 PCSK2 PCSK6 PDCD11 PDCD4 PDE3A PDE8B PDIA2 PDPR PDZD7 PEG10 PEG3 PEX5 PFAS PFKFB4 PFKM PFN2 PGAP1 PGAP4 PGBD1 PGM5 PGR PHF10 PHF14 PHF21A PHGDH PHIP PIANP PIAS3 PIH1D2 PIK3R2 PIP4K2B PIP4K2C PIP5K1B PITPNC1 PKDCC PKIA PKIG PKNOX2 PKP2 PKP4 PLA2G4A PLAC1 PLAG1 PLAGL1 PLAGL2 PLCB1 PLCB4 PLCE1 PLCG1 PLCH1 PLEKHA1 PLEKHA5 PLEKHB1 PLEKHG1 PLEKHG2 PLEKHG4 PLEKHG4B PLEKHG6 PLEKHH1 PLEKHH2 PLPPR3 PLXNA2 PLXNA4 PLXNB1 PMEL PMS2 PNISR PNMA1 PNMA3 PNMA8A PNMT PNN PODXL PODXL2 POFUT3 POGK POGZ POLE POLR3B POLR3F POMGNT2 POMK POMT2 POPDC1 POU2F1 POU6F2 PPFIA4 PPIL6 PPM1H PPOX PPP1R1C PPP1R21 PPP1R9A PPP4R3B PRAP1 PRDM11 PRDM4 PRELID3A PREP PREPL PRKAA2 PRKAB2 PRKAR2B PRKCE PRKCG PRKCSH PRKDC PROCA1 PRPF40B PRR18 PRRG3 PRRT2 PRTFDC1 PSAT1 PSD PSIP1 PSPH PTCH1 PTCH2 PTH1R PTH2R PTK7 PTMS PTPN14 PTPN4 PTPRA PTPRT PUM2 PWWP3B PYGO1 QSOX2 RAB11FIP2 RAB2B RAB36 RAB38 RAD51AP1 RAD52 RAD54L2 RADIL RAP1GAP2 RASL10B RASL11B RASSF3 RAVER1 RAVER2 RBBP5 RBBP9 RBM24 RBM26 RBM39 RBM5 RBM6 RBP1 RCOR2 RCOR3 REC8 REEP1 REEP2 REM2 REPS1 RERE RESF1 RETREG1 REV3L RFC5 RFX1 RFX2 RFX3 RFX7 RGL3 RGMA RGMB RGS12 RHOBTB1 RHOU RHOXF1 RIBC1 RIBC2 RIC8B RIMKLA RIMKLB RLF RMND5A RND2 RNF123 RNF157 RNF2 RNF38 RNF43 RNFT2 RO60 ROBO3 ROPN1L ROR1 RPAP1 RPGR RPL6 RPRD1B RPRD2 RPRM RRAGB RRP15 RSPH1 RSPH4A RSPH9 RSPO1 RSPO4 RTL5 RTN4R RXRG SALL1 SALL2 SAMD1 SAMD11 SAMD13 SAMD15 SARNP SART3 SATB1 SAXO4 SAXO6 SBK1 SCAP SCG5 SCML2 SCN3B SCN5A SCUBE3 SDK2 SEMA4C SEMA5B SEMA6A SEMA6C SEMA6D SENP1 SENP6 SENP7 SEPHS1 SEPTIN5 SERINC5 SERPINI2 SERTM1 SESN3 SETBP1 SETD1A SETD5 SETDB1 SFSWAP SH3BGRL2 SH3BP5L SHANK1 SHANK2 SHF SIAH3 SIN3B SINHCAF SIX1 SKIDA1 SKP2 SLC10A4 SLC13A3 SLC13A5 SLC16A1 SLC16A10 SLC16A11 SLC16A14 SLC16A9 SLC19A1 SLC22A17 SLC22A23 SLC25A27 SLC25A29 SLC25A34 SLC25A42 SLC26A7 SLC27A1 SLC29A1 SLC2A10 SLC35E2B SLC35E3 SLC35F3 SLC35G1 SLC39A10 SLC41A1 SLC44A5 SLC45A3 SLC45A4 SLC4A3 SLC4A8 SLC51B SLC5A3 SLC5A6 SLC60A1 SLC60A2 SLC6A11 SLC6A13 SLC6A15 SLC6A16 SLC6A8 SLC6A9 SLC7A10 SLC7A3 SLC7A8 SLITRK5 SMAD3 SMAD9 SMARCA1 SMARCA4 SMARCC1 SMARCD1 SMO SMTNL2 SNAP25 SNCB SNN SNRNP200 SNX32 SOBP SORBS2 SOX11 SOX12 SOX13 SOX17 SOX3 SOX5 SOX6 SP4 SP5 SPA17 SPAG16 SPAG17 SPAG6 SPAG8 SPAST SPATA17 SPATA18 SPATA6 SPATS2 SPEF1 SPEF2 SPEG SPG7 SPICE1 SPINK5 SPIRE2 SPOCK3 SPPL3 SPRED2 SPRTN SPSB4 SPTB SPTBN1 SRCIN1 SRGAP3 SRRM2 SRSF12 SRSF6 SSC4D SSX2IP ST6GALNAC3 ST7L ST8SIA2 STAG3 STAR STK32A STK33 STK35 STK36 STMN1 STMN3 STON1 STOX1 STOX2 STPG1 STRA6 STX1A SUGP2 SULT1C4 SUN1 SUPT16H SUPT3H SV2A SWT1 SYK SYN1 SYNGAP1 SYP SYT1 SYT11 SYT13 TACC2 TAF1A TAF1C TARBP1 TARBP2 TBC1D16 TBC1D24 TBC1D5 TBKBP1 TBX1 TBX2 TCEAL5 TCF23 TCF3 TCF7 TCF7L1 TCF7L2 TCP11 TCP11L2 TCTN1 TCTN2 TDRD5 TEKT1 TEKT2 TEKT4 TESC TET1 TET3 TEX10 TEX9 TFAP4 TFCP2 TGFB2 TGIF2 TGS1 THAP2 THBS3 THBS4 THNSL1 THRA THYN1 TIA1 TIGD1 TIMELESS TLR9 TMCC2 TMED4 TMEFF1 TMEM108 TMEM131 TMEM132B TMEM163 TMEM17 TMEM178A TMEM190 TMEM198 TMEM221 TMEM231 TMEM237 TMEM35A TMEM38A TMEM59L TMEM67 TMEM8B TMEM98 TMPRSS6 TMSB15A TNFRSF19 TNKS TNNI1 TNNT2 TNNT3 TNPO2 TNRC18 TNRC6A TOMM20 TOMM34 TOP2B TOX TOX2 TOX3 TP53 TP53BP1 TP53BP2 TP73 TPPP TPPP3 TPRG1 TRABD2A TRAF3IP2 TRAF5 TRDMT1 TRERF1 TRIM24 TRIM45 TRIM46 TRIM58 TRMT1L TRMT5 TRMT6 TRO TRPM5 TRRAP TSC2 TSEN2 TSGA10 TSNAXIP1 TSPAN13 TSPAN2 TSPAN32 TSPAN6 TSPOAP1 TSPYL4 TSPYL5 TSSK6 TTC21A TTC21B TTC31 TTC32 TTC5 TTI1 TTLL10 TTLL3 TTLL4 TTLL5 TTPAL TTYH1 TUB TUBA1A TUBB2B TUBB4A TUBGCP4 TULP3 TUSC3 TUT4 TVP23A TXK TXNDC16 TYRO3 UBA2 UBE4B UBFD1 UBXN10 UBXN11 UBXN2B UCHL1 ULK1 ULK4 UNC119B UNG UPF3A URB2 USP13 USP2 USP21 USP22 USP30 USP34 USP42 USP44 USP49 USP5 USP51 USP54 USP6NL UST VANGL2 VASH2 VAX2 VEPH1 VSIG2 VSTM2B VWA2 VWA3A VWC2 VWDE WASF1 WASF3 WBP1 WDHD1 WDR19 WDR27 WDR35 WDR38 WDR48 WDR49 WDR54 WDR6 WDR72 WDR73 WDR77 WDR86 WDR90 WDR93 WEE1 WIPF3 WIZ WLS WNK2 WNK3 WNT2B WNT6 WSCD2 WTIP XKR6 XPO5 XRCC1 XRCC5 XRN2 XXYLT1 YAP1 YJEFN3 YJU2B YPEL4 ZBBX ZBED3 ZBTB39 ZBTB44 ZC3H11A ZC3HAV1L ZC4H2 ZCCHC12 ZCCHC14 ZCCHC3 ZDHHC1 ZDHHC11B ZDHHC17 ZFAND4 ZFHX2 ZFHX3 ZFP14 ZFP2 ZFP42 ZFP69B ZFYVE9 ZHX2 ZIC2 ZIC5 ZIK1 ZKSCAN2 ZKSCAN3 ZKSCAN7 ZKSCAN8 ZMIZ1 ZMYM3 ZMYND10 ZMYND12 ZNF100 ZNF112 ZNF12 ZNF121 ZNF124 ZNF133 ZNF135 ZNF136 ZNF14 ZNF140 ZNF146 ZNF177 ZNF180 ZNF184 ZNF202 ZNF212 ZNF214 ZNF219 ZNF229 ZNF232 ZNF233 ZNF239 ZNF248 ZNF253 ZNF254 ZNF257 ZNF26 ZNF260 ZNF266 ZNF273 ZNF292 ZNF3 ZNF30 ZNF300 ZNF302 ZNF333 ZNF334 ZNF337 ZNF33A ZNF33B ZNF345 ZNF362 ZNF384 ZNF385C ZNF391 ZNF395 ZNF404 ZNF418 ZNF420 ZNF423 ZNF425 ZNF426 ZNF428 ZNF429 ZNF43 ZNF431 ZNF432 ZNF433 ZNF439 ZNF44 ZNF440 ZNF441 ZNF445 ZNF45 ZNF454 ZNF473 ZNF474 ZNF48 ZNF487 ZNF488 ZNF493 ZNF496 ZNF497 ZNF501 ZNF502 ZNF506 ZNF507 ZNF512 ZNF516 ZNF518B ZNF521 ZNF528 ZNF529 ZNF544 ZNF546 ZNF549 ZNF556 ZNF558 ZNF559 ZNF561 ZNF562 ZNF566 ZNF567 ZNF568 ZNF569 ZNF572 ZNF577 ZNF589 ZNF594 ZNF595 ZNF599 ZNF605 ZNF606 ZNF607 ZNF608 ZNF610 ZNF620 ZNF625 ZNF626 ZNF627 ZNF629 ZNF638 ZNF649 ZNF660 ZNF662 ZNF664 ZNF667 ZNF670 ZNF677 ZNF678 ZNF681 ZNF682 ZNF69 ZNF692 ZNF703 ZNF708 ZNF709 ZNF711 ZNF713 ZNF714 ZNF717 ZNF726 ZNF730 ZNF737 ZNF738 ZNF740 ZNF75A ZNF763 ZNF772 ZNF775 ZNF780A ZNF780B ZNF783 ZNF791 ZNF814 ZNF835 ZNF84 ZNF844 ZNF85 ZNF850 ZNF853 ZNF879 ZNF891 ZNF90 ZNF91 ZNF93 ZNRF3 ZRANB1 ZSCAN12 ZSCAN18 ZSWIM5

Column: CPR-54-e12979-s014.xlsx-S8_EPIGENETICALLY_ACTIVATED-Supplementary_Table_S8
Caption: a total volume of 10 μL. Primer sequences are listed in Supporting Information Table **S1**  Tables S1–S9  Click here for additional data file
Genes (1617): A4GALT AARSD1 ABCB6 ABCB7 ABCC1 ABCC6 ABCC8 ABCD1 ABHD14A ABRAXAS2 ABTB1 ACAP3 ACD ACER1 ACP6 ACRBP ACSL4 ACSL5 ACTL7A ACTL7B ACVRL1 ACY1 ACY3 ADA ADAM2 ADAM30 ADAM33 ADAMTS14 ADAP1 ADARB1 ADCY2 ADCY3 ADCY7 ADCY9 ADGRA2 ADGRG1 ADORA2A ADPRHL1 ADRA1D ADRA2B AFF2 AFF3 AGAP1 AGMAT AGO4 AHR AHRR AIFM1 AIFM3 AIP AIRE AKAP12 AKR7A3 AKR7L ALDH1A3 ALDH5A1 ALG12 ALG13 ALOX12 ALPI ALPK2 ALPK3 ALPP AMDHD2 AMMECR1 AMPD3 AMPH ANK1 ANKRD20A1 ANKRD30A ANKRD33 ANKRD7 ANKRD9 ANP32D ANPEP AP2A2 AP2S1 AP3B2 APC2 APEX2 APLNR APOC4 APOD AQP1 AQP12A AQP5 AQP6 AR ARAF ARC ARF5 ARFRP1 ARHGAP35 ARHGAP4 ARHGAP6 ARHGEF16 ARHGEF4 ARHGEF9 ARL4A ARMC2 ARMCX1 ARMCX2 ARMCX3 ARMCX4 ARMCX5 ARMCX6 ARX ASB10 ASB11 ASB16 ASCL2 ASIC2 ASZ1 ATAD3C ATF5 ATP10A ATP12A ATP1A3 ATP2A1 ATP2B2 ATP4B ATP5F1D ATP6AP1 ATP6AP2 ATP7A ATRX AZU1 B3GALT1 B3GALT6 B3GLCT B3GNT3 B4GALT1 BACH1 BAG4 BAGE BANF1 BANK1 BCAN BCAP31 BCL2A1 BCL2L10 BCOR BCORL1 BEX1 BEX2 BEX3 BGN BHLHA15 BHMT2 BICDL1 BIN2 BMS1 BMX BNIP3 BOLL BRCA1 BRCA2 BRD7 BRDT BRWD3 BST2 BTBD2 BTNL8 BTNL9 BUB3 C1GALT1C1 C1QL1 CA5A CA5B CABP4 CACHD1 CACNA2D2 CACNG1 CACNG6 CACNG7 CACYBP CALCB CALML4 CALML5 CAMSAP1 CAPN12 CARD14 CARD8 CARD9 CASK CATSPER2 CATSPERT CAV3 CBFA2T3 CBLC CBLL2 CBX2 CCDC22 CCDC8 CCHCR1 CCIN CCNB1 CCNC CCNQ CD14 CD164L2 CD247 CD248 CD300LG CD47 CD7 CD79B CD86 CD93 CD99L2 CDC27 CDCP1 CDCP2 CDH15 CDH20 CDK10 CDK3 CDK5R1 CDKL5 CDX1 CDX4 CEBPG CENPI CERS2 CERS3 CETN1 CETN2 CFAP44 CFAP57 CFC1 CFLAR CGB2 CGB5 CGB8 CGNL1 CHRDL1 CHRDL2 CHRM3 CHRM4 CHRNA5 CHST12 CHST15 CHST3 CHST5 CHST6 CHST7 CIAO1 CIDEB CLCN4 CLDN18 CLDN2 CLDN3 CLDN4 CLEC12B CLEC14A CLEC4E CLEC9A CLMP CLSTN2 CLTB CMKLR2 CMTM2 CNDP1 CNKSR2 CNNM1 CNOT6 CNTD1 CNTFR CNTN4 COL14A1 COLEC11 COQ3 CORO2B CORO7 CORT COX17 COX6A2 COX7C COX8C CPD CPNE4 CPNE6 CPNE9 CPQ CPXM2 CRB3 CREBBP CRIM1 CRIPTO CRISP2 CRYAA CRYGA CRYGC CRYGD CSAG1 CSAG3 CSF3R CSH1 CSH2 CSNK1A1L CSNK1E CSPG5 CSTF2 CTAG1B CTAG2 CTAGE1 CTHRC1 CTIF CTSK CTSZ CUL4B CUL7 CXADR CXCL12 CXCR5 CYB5R2 CYFIP2 CYGB CYP26C1 CYP2W1 CYP7B1 CYTIP DACH2 DAPK2 DAZL DBH DCAF12L1 DCAF4L2 DCST1 DDX43 DEXI DHRS4 DHX37 DHX40 DIO2 DIP2C DIRAS3 DLG3 DLGAP1 DLK1 DMRTB1 DMRTC1 DNAH8 DNAI1 DNAI2 DNAJA4 DNAJB1 DNAJC15 DNAJC4 DNAJC5G DNASE1L1 DNASE1L2 DND1 DNM1L DNTT DOCK2 DPEP3 DPM1 DPPA3 DPYS DRD5 DSCAML1 DSG3 DUSP21 DUSP22 DUSP5 DUSP9 DYDC1 DYM DYNLT3 DYRK2 EBP ECEL1 ECM1 EDA EFCC1 EFEMP1 EFEMP2 EFNB1 EGFL6 EGR4 EHD3 EIF3F ELAC1 ELANE ELF4 ELF5 ELK1 ELMO3 ELOA2 ELOVL1 ELOVL2 ELOVL3 EMD EML4 ENOSF1 ENOX2 ENPP7 ENSA EPAS1 EPCAM EPHA1 EPHA2 EPHB1 EPHX3 EPHX4 ERAS ERO1A ESM1 ESX1 EVC2 EXOC3L2 EXOSC6 F2RL3 F8A1 FAABTP FAAH FAHD1 FAM156A FAM180A FAM20B FAM3A FAM47B FAM50A FAM50B FAM78A FAM9A FAM9B FAM9C FANCA FANCC FANCG FARP1 FBLN1 FBLN2 FBP2 FBXL19 FBXL5 FBXO17 FBXO2 FBXW10 FCAR FCGR2A FCN2 FCN3 FEM1A FERMT3 FEV FEZ1 FFAR1 FFAR2 FGD1 FGF19 FGF22 FGF23 FGF6 FIGNL1 FKBP4 FKBP5 FLNA FLRT1 FMR1 FMR1NB FN3K FOLH1 FOXD4L1 FOXD4L4 FOXH1 FOXI1 FOXO4 FOXS1 FRG1 FSTL1 FSTL3 FTMT FTSJ1 FUNDC2 FUT6 FXYD7 FZD9 FZR1 G6PD GAB1 GAB3 GABRD GABRE GABRQ GAGE4 GAL GALC GAMT GAPDHS GARIN3 GARIN4 GARIN6 GAS6 GATA2 GBGT1 GBP5 GDF2 GDF3 GDF5 GDF9 GDI1 GDPD2 GDPD3 GDPD5 GET1 GET3 GFAP GFPT1 GGT6 GGTLC1 GGTLC2 GIMAP7 GIP GJB1 GJB2 GJB4 GJB6 GK GK2 GLA GLIS2 GLP2R GLRX2 GLT1D1 GLUD1 GLUD2 GNA15 GNAL GNAS GNE GNGT2 GNL3L GNPTG GNS GOLT1A GOT2 GP1BB GPC2 GPC3 GPC4 GPHRA GPNMB GPR101 GPR137 GPR143 GPR146 GPR17 GPR19 GPR25 GPR27 GPR32 GPR35 GPR39 GPR45 GPR62 GPR75 GPRASP2 GPRASP3 GPS1 GPSM1 GPSM2 GRAP GRIN1 GRK1 GRM2 GRM8 GRTP1 GSPT2 GSTM1 GSTM5 GSTP1 GTF3C3 GTF3C5 H1-0 H1-1 H1-6 H1-7 H2AB3 H2AC1 H2AC14 H2AC6 H2BC12L H3-4 H3C6 H4C7 H4C8 HAL HAS1 HBQ1 HCAR2 HCLS1 HDAC6 HDAC8 HECW1 HERC2 HLTF HMG20B HMGB3 HMGCL HMGN1 HMGN5 HMOX2 HNF1A HOXA2 HOXA4 HOXA7 HOXB1 HOXB2 HOXB6 HOXC10 HOXD3 HOXD4 HPCAL1 HPN HPS1 HRH2 HSD17B10 HSD17B14 HSD3B7 HSFX1 HSPA12B HSPA6 HSPB2 HSPB3 HSPB9 HSPG2 HTATIP2 HTATSF1 HTR3E HTR5A HTRA3 HTRA4 HUS1B HYAL1 IDH3G IDS IDUA IFFO1 IFNGR2 IFT140 IGBP1 IGDCC3 IGFALS IGSF1 IGSF11 IKZF1 IL12RB2 IL13RA1 IL1R2 IL20RA IL22RA2 IMP4 INSL3 INSL5 INSL6 INSR IQCH IRAK1 IRAK3 IRF7 IRS4 ISG20 ISL2 ISM2 ITGB3 ITM2A IZUMO1 JADE3 JAG2 JOSD2 KALRN KANK2 KANK4 KANSL1 KAT2A KAT6B KAZALD1 KCNAB1 KCNAB2 KCNAB3 KCNB1 KCND3 KCNG2 KCNH6 KCNMB3 KCNQ1 KCNS1 KIAA1191 KIF12 KIF4A KIF5B KIR2DL1 KIR3DL1 KLF17 KLF8 KLHDC4 KLHDC7B KLHL1 KLHL21 KLHL34 KLHL40 KLHL6 KLK14 KLK5 KLK6 KLK8 KRABD4 KRT17 KRT20 KRT31 KRT33B KRT36 KRT5 KRT72 KRT83 KRT85 KRT86 KRT9 KRTAP17-1 KRTAP6-2 KRTCAP3 L1TD1 L3MBTL1 LACTB2 LAGE3 LAMC3 LAMP2 LANCL3 LAPTM5 LARP6 LAS1L LCAT LCE3A LCK LCN12 LCTL LDHAL6A LDHAL6B LDHC LDOC1 LEP LGTN LHFPL2 LIFR LILRA4 LILRB4 LIM2 LIMD2 LIMS2 LIMS3 LMLN LMTK1 LONRF3 LPA LPAR2 LPAR3 LPCAT1 LPIN2 LRFN3 LRFN4 LRP3 LRP8 LRPAP1 LRRC4 LRRFIP1 LTF LUC7L LUZP4 LY6D LY75 LYN LYPD4 LYPLA1 LYPLAL1 LYSMD4 LZIC LZTS1 MAB21L1 MAB21L2 MACF1 MACROH2A1 MAEL MAGEA10 MAGEA2 MAGEA3 MAGEA4 MAGEA6 MAGEA8 MAGEB18 MAGEB2 MAGEC1 MAGEC2 MAGED1 MAGED4 MAGEE1 MAGEE2 MAGEH1 MAGEL2 MAK16 MANEAL MAOA MAP1LC3A MAP2 MAP4K2 MAPK15 MAPK4 MAPK8IP2 MAPRE3 MARCHF10 MARCHF3 MARCKSL1 MASP2 MATK MATN2 MATN4 MBD1 MBP MBTPS2 MC3R MCHR2 MCTS1 MECP2 MED12 MED24 MED27 MEST METTL1 MFNG MGAT1 MICAL1 MID1IP1 MID2 MIIP MIXL1 MKRN3 MLC1 MLX MLXIPL MMAA MMGT1 MMP11 MMP17 MMP21 MMP9 MOB3A MORC1 MORF4L1 MOSPD1 MOSPD2 MOV10L1 MOXD1 MPP1 MPPED1 MPRIP MRGPRF MRGPRX1 MRPL28 MRPL30 MRPL43 MSH4 MSL3 MSN MST1R MT1A MT2A MTCP1 MTM1 MTMR1 MTMR8 MTMR9 MTNR1A MTNR1B MTSS1 MUC4 MUC5AC MUC5B MX2 MXI1 MXRA5 MYBPC2 MYF5 MYF6 MYH6 MYLK MYO18A MYO18B MYO1C MYO9B MYOZ1 MYT1 NAA10 NACA2 NAGS NAIP NAP1L5 NAPRT NAV1 NCAPH NDN NDST2 NDUFA1 NDUFA13 NDUFAF1 NDUFB11 NEBL NEIL1 NEK6 NGB NGF NGFR NHP2 NHS NKAP NKRF NLGN2 NLGN3 NLRP2 NLRP4 NLRP5 NLRP7 NME3 NME8 NMUR1 NMUR2 NNAT NOC2L NODAL NONO NOP53 NOS1 NOSIP NOXA1 NPAS4 NPFFR2 NPR2 NR0B1 NR5A1 NRM NRTN NRXN1 NSD2 NSF NSUN3 NTF3 NTNG2 NTSR1 NUAK1 NUCB1 NUCLEOLIN NUP188 NUP210 NUP50 NUP93 NUP98 NXN OCM OCRL ODF2 OGDH OGT OPHN1 OPN1SW OPRD1 OPRK1 OPRM1 OR10H1 OR10H2 OR2K2 OR2L13 OSBPL10 OSM OTOP1 OTOS OTUB1 OTUD5 OTUD6A OTX2 OXCT2 OXER1 OXT P2RX1 P2RX4 P2RY2 P2RY4 PABPC3 PACSIN1 PAGE1 PAGE2 PAGE5 PAN2 PAPSS1 PAQR5 PARP12 PAX3 PAX8 PCDHAC2 PCDHB16 PCDHB3 PCDHB6 PCDHB7 PCDHGA12 PCSK1N PCSK6 PCYT1B PCYT2 PDE3B PDE4C PDE4DIP PDE6A PDE6B PDE8B PDHA1 PDHA2 PDK3 PDLIM4 PDYN PDZD2 PDZD4 PEBP1 PECAM1 PEG10 PEG3 PER3 PEX11G PF4 PF4V1 PGAM2 PGGT1B PGK1 PGLYRP1 PGPEP1 PGRMC1 PHACTR2 PHEX PHF6 PHF8 PHKA1 PHKA2 PHYHD1 PIGA PIGH PIGZ PIM2 PIN4 PIP4K2A PITPNM2 PIWIL2 PKDREJ PKN3 PKP3 PLAGL1 PLCD1 PLEK2 PLEKHG6 PLEKHH2 PLP2 PLPBP PLPP2 PLPP7 PLTP PLXNA3 PMF1 PNCK PNLDC1 PNMA3 PNMA6A PNMT PNPLA2 POLR2D POLR3C POMC PON3 POR PORCN POU2F2 POU3F4 PPAN PPFIA3 PPIP5K1 PPM1E PPM1G PPP1CC PPP1R14A PPP1R16B PPP1R26 PPP2R2A PPP3R2 PPP4C PPP4R2 PPP4R4 PQBP1 PRAF2 PRAME PRDX4 PRG2 PRICKLE3 PRKACG PRKAG3 PRKD1 PRKDC PRLHR PROCA1 PROM2 PRPH PRPS1 PRPS1L1 PRPS2 PRR3 PRRG4 PRSS21 PRSS27 PRSS38 PRSS50 PRSS8 PSCA PSKH2 PSMB2 PSMD10 PSMD11 PSORS1C2 PTGDS PTGER1 PTGES PTGES2 PTGIR PTK6 PTMA PTPN18 PTPN20 PTPN6 PUF60 PVR PXYLP1 PYCR1 PYGO1 PYY QRFP RAB17 RAB33A RAB34 RAB39B RAB40B RAB5C RAB8A RAB9B RABEP1 RAC3 RAD9B RALGPS2 RANBP1 RAP2C RAPGEF1 RARRES1 RASGEF1A RASGRP3 RASIP1 RASL10A RASL11A RAX2 RBAK RBBP7 RBM15B RBM3 RBM8A RBMX RBMX2 RBMXL2 RBP4 RBP5 RBPJL RCN1 RCVRN REEP6 REPS2 REXO4 RGN RGR RGS6 RHBDL1 RHOD RHOH RHOJ RIPK4 RIPPLY3 RIT2 RLIM RLN1 RLN2 RLN3 RNASEH2A RNF113A RNF113B RNF126 RNF17 RNH1 RNPS1 RP2 RPF2 RPGR RPH3AL RPL10 RPL13 RPL31 RPL36 RPL36A RPL36AL RPL39 RPL39L RPL3L RPS2 RPS6KA1 RPS6KA3 RPS6KL1 RPUSD1 RRAGB RRM2 RRP1B RSPH6A RTKN RTL8C RUNX3 RYBP RYR2 S100A13 S100G S1PR3 S1PR4 SACK1A SACK1F SART1 SBF1 SCMH1 SCML1 SCML2 SCN4A SCN4B SCN5A SCNN1A SCRT1 SDHA SEC31B SECTM1 SEMA6B SEPTIN10 SEPTIN6 SERPINB5 SERPINB9 SERPINE2 SERPINF1 SETD4 SFN SFT2D3 SGCB SGCE SGPP2 SH2D2A SH3BGR SH3KBP1 SH3TC1 SHANK2 SHROOM1 SIGLEC10 SIGLEC7 SIRT1 SKAP1 SLC10A3 SLC12A5 SLC13A2 SLC15A2 SLC16A2 SLC16A3 SLC16A8 SLC17A3 SLC1A6 SLC20A2 SLC22A12 SLC22A2 SLC22A3 SLC23A2 SLC25A14 SLC25A18 SLC25A2 SLC25A31 SLC25A5 SLC26A5 SLC26A8 SLC28A2 SLC29A1 SLC2A13 SLC35A2 SLC35C1 SLC37A1 SLC37A4 SLC38A4 SLC38A5 SLC39A4 SLC44A2 SLC44A4 SLC46A2 SLC49A3 SLC4A11 SLC5A1 SLC5A10 SLC6A11 SLC6A18 SLC7A11 SLC7A5 SLC9A2 SLC9A6 SLC9A7 SLITRK2 SLITRK4 SMAD9 SMARCA1 SMN1 SMN2 SMPD2 SMPD3 SMPX SMS SNAPC5 SNAPIN SNCG SNORC SNRPA1 SNRPB2 SNRPD1 SNURF SNX12 SNX6 SNX9 SORBS2 SORD SOST SOX1 SOX2 SOX3 SOX30 SP8 SPACA4 SPAG7 SPANXD SPATA16 SPATA18 SPATA22 SPATS1 SPESP1 SPI1 SPIN2A SPINK2 SPN SPO11 SPOCD1 SPON1 SRMS SRPK3 SRRM2 SRXN1 SSTR3 SSTR4 SSTR5 SSX1 SSX2 SSX3 SSX4 SSX5 ST13 ST18 STAG2 STAR STARD8 STAT5A STC2 STK31 STMN1 STOM STX1B SULT1B1 SUMF1 SUMO2 SUN1 SURF1 SURF2 SUSD1 SUV39H1 SYCE1 SYCP1 SYCP3 SYN1 SYNE2 SYNJ2 SYP SYT10 SYTL4 TAAR6 TACC1 TACR2 TAF1 TAFA3 TAOK2 TAP2 TBC1D13 TBC1D14 TBR1 TBX10 TBX22 TBX4 TCEA2 TCEAL3 TCEAL4 TCF15 TCIRG1 TCL1A TCL1B TCP11 TDG TDRD1 TEKT4 TERF2IP TERT TF TFAP2E TFDP1 TFDP3 TFE3 TGFB1 TGIF2 TGIF2LY TGM1 THAP11 THAP12 THEM5 TIAM2 TIGD5 TIMM13 TIMM8A TIMP3 TIMP4 TKTL2 TLE1 TLK2 TM4SF1 TM7SF2 TMC6 TMEM102 TMEM130 TMEM164 TMEM171 TMEM185A TMEM255A TMEM41A TMEM47 TMEM61 TMEM86B TMEM88 TMLHE TMOD2 TMOD4 TMPRSS11A TMPRSS3 TNFAIP2 TNFAIP8 TNFRSF10A TNFRSF25 TNFSF8 TNNI2 TNP2 TNS3 TOM1L1 TOP1MT TP53AIP1 TP53TG3 TPM1 TPO TPTE TRAF1 TRAM1 TRAPPC12 TRH TRIM29 TRIM36 TRIM60 TRIM74 TRIP13 TRO TRPC3 TRPC4 TRPV3 TSC2 TSC22D3 TSHZ1 TSHZ3 TSLIG1 TSPAN32 TSPAN7 TSPYL2 TSPYL5 TSSK1B TSSK2 TSSK3 TSSK4 TTLL7 TUBA1A TUBB2A TUBB8 TUBGCP2 TULP2 TWF2 UAP1L1 UBE2A UBE2U UBE2V2 UBE4A UBE4B UBL4A UBL5 UBQLN2 UCK1 UCN UCN3 UHRF1 ULK1 UPB1 UPF3B UPK3A UPRT USP11 USP29 USP51 USP7 UTP14A UXT VAMP5 VASN VAT1 VAV1 VBP1 VCY VDAC1 VDAC3 VENTX VPS28 VPS37B VSTM1 VTI1B VWCE WAS WDR13 WDR24 WDR44 WDR45 WDR45B WDR72 WFIKKN2 WHR1 WIF1 WNK3 WNT10B WWC3 XAGE2 XAGE3 XAGE5 XBP1 XIAP XK XKRX XPNPEP1 XYLB YBX1 YIPF6 YTHDC1 YWHAB YY2 ZBTB16 ZBTB33 ZBTB40 ZBTB48 ZC4H2 ZCCHC10 ZCCHC12 ZCCHC13 ZCCHC14 ZDHHC11 ZDHHC15 ZIC1 ZIC3 ZIC5 ZMYM3 ZNF107 ZNF177 ZNF19 ZNF232 ZNF280C ZNF354B ZNF41 ZNF449 ZNF485 ZNF514 ZNF541 ZNF556 ZNF558 ZNF567 ZNF572 ZNF583 ZNF593 ZNF597 ZNF600 ZNF678 ZNF711 ZNF80 ZPBP ZPBP2 ZSCAN1 ZSCAN5A

Column: CPR-54-e12979-s014.xlsx-S9_METHYLATION_EXPRESSION-Unnamed_1
Caption: a total volume of 10 μL. Primer sequences are listed in Supporting Information Table **S1**  Tables S1–S9  Click here for additional data file
Genes (389): A4GALT AADAT ABCC3 ABTB2 ADAM11 ADAM12 ADAM33 ADAMTS14 ADCY8 ADCYAP1R1 ADGRA3 ADRA1B ALDH1A2 ALDH1A3 ALOX5 AMOT ANK2 ANKRD35 ANKRD45 ANTXR1 APOE ARMC3 ARNT2 ATP2A3 ATP5F1D ATP7B B3GNT3 B4GALNT3 B4GALNT4 BAMBI BDKRB2 BMP7 BMPR1B BOC BRD4 BRINP2 BSN BTBD3 CACHD1 CAVIN1 CAVIN3 CBR1 CBX8 CCDC8 CCKBR CCND1 CCND2 CD200 CD38 CD44 CD8A CD9 CDC42EP1 CDCA7L CDH11 CDH2 CDH3 CDKN2B CELSR3 CEP250 CFAP100 CFAP45 CFD CHDH CHST10 CLDN6 CLXN COL11A1 COL15A1 COL1A1 COL1A2 COL4A1 COL5A1 COL5A3 COL6A2 COL9A2 COL9A3 COLEC12 CPT1C CR2 CRABP2 CRISPLD1 CRMP1 CSRP2 CTNNA2 CTSH DHCR24 DLX4 DNAI1 DNALI1 DOCK2 DPYSL5 DSCAML1 DTX1 EDIL3 EFEMP1 EFS EGLN3 EGR2 EHD2 EMILIN3 EMP3 EMX2 ENAH EPB41L3 EPHX2 ETNK2 ETV7 EYA4 FBXL13 FBXO17 FBXO36 FBXO6 FGF3 FIGN FLT1 FMNL1 FMOD FN1 FOXA2 FOXJ1 FOXL2 FOXN4 FRMD6 FTH1 FZD10 FZD2 G0S2 GAB3 GAL3ST3 GALNT17 GAS2L1 GATA5 GDF10 GIPC2 GLB1L GLS2 GNAI1 GNG4 GPM6A GPR68 GPRC5A GPRC5C GPX3 GPX7 GRB2 GREM1 GRIN2A GSTM3 GULP1 HBEGF HHAT HHEX HIVEP3 HMBOX1 HMGA2 HOXC4 HTRA3 HYDIN ID4 IER5 IFNLR1 IGF2BP1 IGSF1 INA IRF4 IRS1 ISYNA1 ITGA11 ITM2C KCNC3 KCNG1 KCNH3 KCNIP1 KIF17 KIF1A KIF5A KIRREL2 KLC4 KLHL23 KRT19 KRT7 LAMA1 LAMA2 LANCL1 LGMN LGR5 LHX1 LMOD1 LOX LOXL1 LRATD1 LRP6 LRRC56 LRRC61 LRRTM1 LY6H MAFB MAOB MAP1B MAP3K6 MAPK15 MAPK8IP1 MDH1B MESP1 MMP14 MMP2 MNS1 MOCOS MRPL41 MRTFA MSC MSRB3 MSX1 MYCN MYD88 NBL1 NCAM1 NDRG2 NECTIN1 NEFH NELL2 NKX6-1 NME5 NOTCH3 NOX4 NPAS3 NT5E NUDT8 NUP133 OLFM2 OSMR OTULINL P2RY6 P4HA3 PADI2 PAG1 PAQR5 PARD6G PAX2 PBX4 PCDHGA12 PDE8B PDGFB PDGFRB PDLIM2 PDLIM3 PDPN PGBD1 PGM5 PGR PKIA PKIG PKP2 PLAU PLCG1 PLOD2 PLS3 PLSCR1 PODN PODXL POLR3B POU2F2 POU2F3 PRDM1 PRKAA2 PRKG1 PRRT2 PRTFDC1 PSD RAB31 RAB32 RAB36 RAD52 RAMP3 RARRES1 RASGRF2 RASL10B RASSF4 RBM5 RCN3 RCOR2 REEP1 REEP2 RENBP RGL3 RHOU RIBC1 RND2 ROPN1L RPRM RSPO1 RXRG S100A13 SAXO6 SCG2 SCN3B SEC14L2 SEMA3C SEMA6A SEPTIN4 SFRP4 SIX1 SLC10A4 SLC13A5 SLC16A11 SLC19A3 SLC24A3 SLC34A2 SLC35E3 SLC49A3 SLC6A15 SLC7A10 SLC7A8 SLIT3 SMO SNAP25 SNX9 SOAT1 SOX11 SOX17 SPARC SQOR ST6GALNAC3 ST8SIA2 STAR STEAP1 STEAP4 STK17B TACSTD2 TBX2 TEKT1 TGFB1I1 TGFBI THBD THBS2 THBS4 TIMP3 TK1 TLR2 TM6SF1 TMCC2 TMEM255B TMEM38A TMEM51 TMEM98 TNC TNFAIP8 TNFRSF11A TNFRSF14 TNFRSF18 TNFRSF1B TNFRSF4 TP73 TPPP TRERF1 TRIM21 TRIM58 TSPYL5 TTYH1 TUBB2B UBB USP2 VEPH1 VMO1 VWA1 VWA2 WARS1 WDR35 WNK2 ZDHHC12 ZFYVE9 ZMYND10 ZMYND12 ZMYND15 ZNF124 ZNF135 ZNF140 ZNF177 ZNF232 ZNF300 ZNF333 ZNF501 ZNF502 ZNF512 ZNF606 ZNF660 ZNF667 ZNF677
